Paper: PMC8629380
Gene lists read by software from the paper's tables and supplementary files (Rummagene). Names were converted to human gene symbols, whatever the organism studied; row order is not kept.

Column: ppat.1010033.s005.xlsx-DFT2_vs_Salem-Gene_name
Caption: lineage marker S100 Calcium Binding Protein B (S100B)[39] (2.66 fold, p = 1.75 x10-3) (**S2 Table**)  Pairwise comparisons of differentially expressed proteins between DFT2_RV vs Fibs_Salem.Each row represents a single protein and Official Gene Identifiers are provided in Column AC. Columns A-I represent quantification data for each protein in triplicate samples for each cell line. Column X (N: Student’s T-test Difference) indicates Log2 Fold Change in expression, where positive values indicate an overexpression and negative values indicate an underexpression as calculated by pairwise comparisons. Column V (N: -Log Student’s T-test p-value) indicates the Log2 P-value of each pairwise comparison, where a value of approximately 1.3 corresponds to a significant result of p < 0.05. Related to Fig 1A–1D.(XLSX)  Click here for additional data file
Genes (1348): AARS1, AATF, ABCB1, ABCC1, ABCC3, ABHD11, ABHD14B, ABHD3, ABLIM1, ABRAXAS2, ACAD10, ACAD11, ACADL, ACAT2, ACBD5, ACBD7, ACOT1, ACOT9, ACOX1, ACSBG2, ACSL1, ACSL4, ACSS1, ACSS2, ACSS3, ACTB, ACTC1, ACTG2, ACTN1, ACTN2, ACVRL1, ADAM10, ADAM33, ADAM9, ADAMTS2, ADAP1, ADD1, ADGRG1, ADH1A, ADHFE1, ADI1, ADIRF, ADK, ADNP, ADPRH, ADSL, AEBP1, AFAP1L2, AFG3L2, AGAP2, AGFG1, AGPAT3, AGPS, AHCYL2, AHNAK2, AHSA1, AK2, AK4, AK5, AKAP12, AKAP13, AKR1C1, AKR7A2, AKT2, ALAD, ALCAM, ALDH18A1, ALDH1A1, ALDH1A3, ALDH1L2, ALDH2, ALDH3B1, ALDH4A1, ALDH6A1, ALDH7A1, ALDH9A1, AMDHD2, AMFR, AMPD3, AMPH, ANGPTL2, ANK2, ANK3, ANKRD22, ANKRD28, ANKRD40, ANKS1A, ANO1, ANO5, ANXA6, ANXA8, APBB2, APEX1, APLP2, APMAP, APP, APRT, ARAP1, ARFGAP3, ARG2, ARGLU1, ARHGAP1, ARHGAP12, ARHGAP18, ARHGAP21, ARHGAP35, ARHGEF10, ARHGEF6, ARID1A, ARID1B, ARL14EP, ARL15, ARL2, ARL6IP1, ARL8A, ARMC6, ARSA, ARVCF, ASAH1, ASAP2, ASCC2, ASH2L, ASPH, ASPNAT, ASRGL1, ATAD2B, ATAD3A, ATF1, ATF7IP, ATG4C, ATG5, ATL1, ATL3, ATP11A, ATP13A3, ATP1A1, ATP1A2, ATP1B1, ATP7A, B2M, B3GAT3, B4GALNT1, B4GALT1, BABAM1, BACC1, BAG3, BAG4, BASP1, BCAP29, BCAR1, BCAT1, BCHE, BCL7A, BGN, BLVRA, BLVRB, BMP1, BPGM, BPHL, BPNT2, BRI3BP, BSG, CAB39, CACNA2D1, CADM1, CADM3, CADM4, CALCOCO1, CALD1, CALHM5, CALU, CAMK1, CAMK2B, CAMKK2, CAPN1, CAPN5, CAPRIN1, CARMIL1, CARNMT1, CARNS1, CASP6, CASP7, CASP9, CAV1, CAVIN1, CAVIN2, CAVIN3, CBFB, CBR1, CBX1, CCDC124, CCDC6, CCDC80, CCN1, CD109, CD14, CD200, CD44, CD46, CD81, CD99, CDC42EP3, CDCP1, CDH11, CDH13, CDH19, CDK13, CDK17, CDK2AP1, CDK4, CDK6, CDKN2C, CEACAM1, CEBPB, CEMIP, CEMIP2, CENPF, CEP97, CFAP20, CFDP1, CHAF1A, CHCHD2, CHCHD5, CHCHD6, CHL1, CHMP1B, CHMP4B, CHMP4C, CHMP5, CHPF, CHPF2, CHST14, CHSY1, CKAP4, CKB, CLASP1, CLCC1, CLCN6, CLDND1, CLIC1, CLIC2, CLIC4, CLIP2, CLMP, CLN5, CLN8, CLU, CMBL, CMTM5, CMTR1, CNDP2, CNN1, CNN2, CNNM3, CNRIP1, COASY, COL11A1, COL12A1, COL15A1, COL1A1, COL1A2, COL20A1, COL21A1, COL28A1, COL3A1, COL4A1, COL4A2, COL5A1, COL5A2, COL6A2, COL6A3, COL9A1, COLEC12, COMT, COPG1, CORO1A, CORO2B, CORO7, CP, CPE, CPNE2, CPT1A, CRABP1, CRACD, CRIP2, CRLF3, CRMP1, CRTAP, CRYAB, CRYBG1, CSAD, CSDC2, CSF1, CSPG4, CSRP1, CTBS, CTH, CTHRC1, CTIF, CTSC, CTSD, CTSH, CTSZ, CTTNBP2NL, CWC27, CYB5R1, CYBRD1, CYP20A1, CYP4A11, CYP7B1, CYRIA, CYRIB, CYTH2, CYTH4, DAB2, DAG1, DAP, DAPK2, DAPK3, DCAF7, DCLK1, DCN, DCPH1, DCPS, DCUN1D1, DCXR, DDA1, DDAH1, DDAH2, DDHD2, DDX21, DDX41, DDX50, DFFA, DHPS, DHRS7, DHX57, DIAPH1, DIAPH2, DIP2B, DIPK1A, DMD, DMXL2, DNAJB4, DNAJC10, DNAJC11, DNM1L, DNMT1, DOCK1, DPP4, DPP7, DPP8, DPYD, DPYSL3, DST, DTNA, DXO, DYNC1LI2, DYNLT1, DYSF, ECHDC1, ECHDC3, ECM1, EDC4, EDF1, EEF1AKMT1, EFHD2, EFR3A, EFR3B, EFS, EGFL8, EGFR, EHBP1L1, EHD1, EHD2, EHD3, EHMT1, EHMT2, EIF1AD, EIF4A2, EIF5A2, ELMO1, ELP1, EMC4, EMD, EMG1, EML1, EML2, ENAH, ENG, ENO2, ENOPH1, ENPP1, ENPP4, ENPP5, ENTPD1, ENTPD2, EOGT, EPB41L1, EPHB2, EPS8, ERCC2, ERGIC3, ERLIN1, ERMP1, ESYT2, ETFA, ETFB, ETV6, EVA1B, EXD2, EXOSC10, EXOSC2, EXOSC5, EZR, F10, F11R, F3, FABP3, FABP7, FAF1, FAM114A1, FAM168B, FAM177A1, FAM193A, FAM20B, FAM3C, FAM76B, FAP, FAR1, FARP2, FAS, FASN, FAT1, FBLIM1, FBN1, FBXL12, FBXO22, FBXO3, FBXO30, FBXO6, FBXO7, FCSK, FHL1, FHL2, FHL3, FHOD1, FIBP, FILIP1L, FKBP10, FKBP7, FKBP9, FLNA, FLNB, FLOT1, FLOT2, FLRT3, FMNL2, FMO4, FN1, FNBP1L, FNDC3B, FRG1, FRMD4A, FRS2, FRYL, FSCN1, FSCN2, FTL, FUCA1, FYCO1, G6PD, GAB1, GALK2, GALNS, GALNT1, GALNT16, GALNT2, GAMT, GATAD2A, GBP1, GBP6, GDA, GDAP2, GDE1, GDI1, GFPT1, GFRA1, GFRAL, GFUS, GGA2, GGH, GIMAP5, GJA1, GLB1, GLI3, GLIPR2, GLMN, GLRX, GLS, GLT8D1, GLT8D2, GLUL, GMDS, GMFG, GNAQ, GNG7, GNPDA1, GOLGA3, GOLGA4, GOLGA7, GOLIM4, GOLM1, GPC1, GPD2, GPHN, GPNMB, GPR107, GPRC5A, GPSM1, GPX8, GRAMD2B, GREM1, GSTA4, GSTK1, GSTM3, GSTZ1, GTF2B, GUK1, GULP1, GYG1, H2AC21, H2BC21, H6PD, HABP4, HACL1, HACL2, HAGH, HARS1, HARS2, HAX1, HCFC2, HCLS1, HDDC3, HDGFL3, HDHD2, HDHD5, HEATR3, HEATR5A, HEBP1, HERC4, HEXB, HEXIM1, HGSNAT, HHIPL1, HIBADH, HINT2, HK1, HK2, HMGA1, HMGCL, HMGN2, HMGXB4, HNMT, HNRNPUL1, HP1BP3, HPSE, HS1BP3, HS2ST1, HSBP1, HSDL1, HSPA12A, HSPA12B, HSPA2, HSPA5, HSPB1, HSPB6, HSPB7, HSPG2, HTATIP2, HTT, HYCC1, ICAM1, IDH1, IDH3A, IDH3B, IER3IP1, IFI35, IFITM3, IGBP1, IGF1R, IGF2BP2, IGFBP5, IGFBP7, IK, IKBIP, IL18, IL1R2, ILK, ILKAP, IMPDH1, INPP5B, INPP5F, INTS12, INTS5, IPO13, IPO7, IQGAP1, IQGAP2, IQSEC1, IRF2BPL, ITFG1, ITGA1, ITGA11, ITGA2, ITGA5, ITGA6, ITGAV, ITGB3, ITGB5, ITGB8, ITPR3, ITPRID2, IVD, JMY, JUP, KANK1, KANK2, KATNB1, KBTBD11, KCMF1, KCNA1, KIDINS220, KIF13B, KIF15, KIF1A, KIF21A, KIF3A, KIF4A, KIRREL1, KLC4, KRT15, KRT19, KRT23, KRT3, KRT8, KYAT1, L1CAM, L3HYPDH, LACTB, LAD1, LAMA4, LAMA5, LAMTOR4, LARP1, LARP4, LARP7, LBH, LCLAT1, LCMT1, LDAH, LDHB, LDLR, LEMD2, LEMD3, LGALS3, LGALS8, LGALSL, LGMN, LIMA1, LIMCH1, LIMS1, LIMS2, LLGL1, LMCD1, LMF2, LMO7, LMOD1, LOX, LOXL1, LPCAT1, LPP, LRCH1, LRP1, LRPAP1, LRRC32, LRRC59, LRRFIP1, LRRN4CL, LTBP2, LTF, LUZP1, LYN, LYNX1, LYST, MACROH2A2, MAN1A1, MAN2B1, MANF, MAOA, MAP1LC3B, MAP2, MAP3K20, MAP4, MAP4K4, MARCKS, MARK3, MAT1A, MAT2B, MBD3, MBLAC2, MCAM, MCFD2, MCM4, MCM5, MCM6, MCU, MDC1, MDH1, MDN1, ME1, MED24, MEGF10, MEGF9, MELTF, MFGE8, MFN1, MGST3, MICAL2, MICAL3, MID1, MIEN1, MIER1, MLIP, MLST8, MME, MMP2, MMUT, MORF4L1, MOSPD2, MPHOSPH8, MPP1, MPP7, MPPED2, MPRIP, MPZ, MR1, MRI1, MROH1, MRPL10, MRPL13, MRPL2, MRPL43, MRPL54, MRTFB, MSH2, MSH6, MSTO1, MTA3, MTHFD1L, MTHFD2, MTM1, MTMR9, MTSS2, MVD, MXRA5, MYADM, MYCBP2, MYH11, MYH14, MYH9, MYL6, MYL6B, MYL9, MYLK, MYO1B, MYO1C, MYO1D, MYO5A, MYOF, MZT1, NAGK, NAP1L1, NAPRT, NCALD, NCEH1, NCKIPSD, NCSTN, NDNF, NDRG2, NDRG3, NDRG4, NDUFA5, NDUFA7, NDUFAF4, NDUFB11, NECTIN2, NEDD4L, NEK3, NELFB, NELFE, NES, NEXN, NF1, NFIA, NFKB2, NGFR, NHERF2, NHSL1, NIBAN1, NIF3L1, NIPBL, NLN, NME3, NMRAL1, NOB1, NOC4L, NOP10, NOTCH2, NOTCH3, NPC2, NQO1, NRBP2, NSD3, NSMCE3, NT5DC1, NT5DC2, NTPCR, NUBP1, NUCB2, NUP210, NUP210L, NUSAP1, NUTF2, NVL, OAT, OGDHL, OGN, OLFML2A, OPLAH, OPTN, ORC6, OSBPL1A, OSTF1, OXCT1, OXR1, P3H1, P3H2, P3H3, P3H4, P4HA1, P4HB, PAAF1, PAIP2, PAK1, PALLD, PALM2AKAP2, PANK2, PANK4, PANX1, PARG, PARK7, PARP12, PARVA, PAWR, PBK, PBXIP1, PCBD1, PCDH1, PCDH7, PCDHGC5, PCOLCE, PCYT2, PDCD6, PDCD6IP, PDCL3, PDE6D, PDGFA, PDGFRA, PDGFRB, PDHX, PDLIM1, PDLIM2, PDLIM4, PDLIM5, PDLIM7, PDPN, PDPR, PEA15, PEAK1, PEX1, PEX11B, PFKM, PFKP, PFN2, PGD, PGM1, PGM2, PGP, PHAX, PHGDH, PHLDB2, PI4KA, PID1, PIN1, PIN4, PIP4P1, PIR, PITHD1, PKP1, PLA2G4A, PLAUR, PLBD2, PLCB1, PLCB3, PLCD1, PLCL1, PLD3, PLEKHG1, PLEKHG4, PLEKHO2, PLIN2, PLOD2, PLOD3, PLPP1, PLPP3, PLS3, PLXDC2, PLXNA1, PLXNB1, PLXNB2, PLXNB3, PLXND1, PM20D1, PMPCB, PNP, POFUT2, POFUT4, POLE3, POLR3B, POM121, POMGNT2, POSTN, PPA1, PPCDC, PPFIBP2, PPHLN1, PPIL3, PPM1B, PPM1F, PPP1CC, PPP1R12B, PPP1R9B, PPP2CA, PPP2R2A, PPP2R2B, PPP2R5C, PPP6R2, PPWD1, PRC1, PRDX5, PREB, PRKCA, PRKCD, PRKDC, PRKG1, PRMT7, PROCR, PRPS1, PRPSAP2, PRRX1, PRRX2, PSAT1, PSEN1, PSPH, PTBP1, PTDSS1, PTGES, PTGFRN, PTGS1, PTK7, PTPN11, PTPRF, PTRHD1, PUS1, PUS7, PWP1, PYCR1, PYGM, QKI, QPCTL, RAB11FIP5, RAB23, RAB2A, RAB32, RAB38, RABEP2, RABEPK, RAD21, RALB, RAP2C, RAPGEF2, RAPH1, RASA1, RAVER2, RB1CC1, RBBP9, RBM12B, RBM15B, RBM34, RBM41, RBM42, RBM7, RBP1, RBPMS, RBSN, RCBTB2, RCC2, RCN2, RCN3, RCSD1, RECK, RENBP, RFC3, RFC5, RFLNB, RFTN1, RHBDF1, RIN2, RNASEH2A, RNF114, RNF13, RNF181, RNF213, RO60, ROCK1, RPRD1A, RPRD2, RPS19BP1, RPS4Y1, RPS6KA3, RPS6KA4, RPS6KA5, RRAS, RRAS2, RRM1, RRP1B, RTKN, RTN4, S100A1, S100A4, S100B, SAAL1, SACK1H, SAE1, SAMD4A, SAMD4B, SAMD9L, SAR1A, SARAF, SARDH, SASH1, SAT2, SBF2, SBNO1, SCARB2, SCLY, SCRN1, SCRN2, SDCBP, SEC23A, SEC24D, SEC61A1, SEC63, SECISBP2, SEL1L, SELENOM, SEMA3B, SEMA4C, SEMA4F, SEPSECS, SEPTIN10, SEPTIN5, SEPTIN8, SERF2, SERHL2, SERINC1, SERPINB2, SERPINB6, SERPINE1, SERPINF1, SETD7, SFXN5, SGCD, SGF29, SGPL1, SGPP1, SGTB, SH3PXD2A, SH3RF1, SHC1, SHMT1, SIL1, SIPA1L1, SIRT2, SIRT5, SLC12A4, SLC12A7, SLC16A1, SLC16A3, SLC25A22, SLC2A1, SLC2A3, SLC38A2, SLC6A9, SLC7A6, SLC9A3, SLIT3, SLITRK6, SLMAP, SMARCA4, SMARCB1, SMARCC1, SMARCE1, SMC6, SMCHD1, SMCO3, SMN1, SMS, SNTA1, SNTB1, SNTB2, SNX12, SNX18, SNX2, SNX5, SNX8, SOAT1, SORBS1, SORBS2, SORBS3, SORCS1, SORCS2, SOX6, SOX8, SOX9, SPAG1, SPART, SPATA13, SPECC1L, SPRYD3, SPTBN5, SRBD1, SRCAP, SRRM1, SRSF4, SSR1, STAG2, STARD13, STIM1, STK38L, STK39, STMN1, STON1, STS, STUB1, STX16, STX8, STXBP1, STXBP2, SUCLA2, SUCLG2, SUGCT, SULT1A1, SUMO1, SUN2, SURF1, SURF6, SWAP70, SYNE2, SYNM, SYNPO, SYNPR, TACC1, TACC2, TAF9, TAGLN, TAPBP, TBC1D15, TBCA, TBCB, TBCC, TBK1, TCF4, TCN2, TERF2, TERF2IP, TES, TESK2, TF, TGFB1I1, TGFB2, TGFBI, TGFBR2, THBS1, THNSL1, THOC5, THOC6, THOP1, THY1, THYN1, TIGAR, TINAGL1, TK1, TKT, TKTL1, TLE5, TLK2, TLN2, TMA16, TMBIM6, TMED7, TMED9, TMEM109, TMEM119, TMEM120A, TMEM214, TMEM256, TMEM43, TMEM9B, TMTC2, TMTC3, TMX2, TNC, TNFAIP2, TNIK, TNIP1, TNPO3, TNS1, TNS3, TOM1L2, TOMM34, TOP2A, TOP2B, TOR1AIP1, TP53I11, TPBG, TPD52L1, TPM1, TPM2, TPM3, TPM4, TPMT, TPRKB, TRAF2, TRAF6, TRAP1, TRIM2, TRIM24, TRIM25, TRIM33, TRIM47, TRIP10, TRIP11, TRIP6, TRPV4, TRRAP, TSC2, TSPAN14, TSPAN7, TSPO, TUBB2B, TUBB6, TUBGCP2, TUSC3, TXNDC17, TXNDC5, TXNIP, TYMP, TYMS, UAP1, UBE2F, UBE2O, UBE2S, UBE4B, UBLCP1, UBR4, UCHL1, UFSP2, UGDH, UGGT1, UGGT2, UMAD1, UNC119B, UNC13B, UNC45A, UPF3B, UPP1, URI1, USP15, USP48, USP8, UST, UTP14A, VAMP4, VAMP5, VARS2, VASP, VAT1, VCAN, VEZT, VLDLR, VPS16, VPS18, VPS33A, VPS37B, VPS41, VPS45, VTA1, VTI1A, VWA5A, VWA8, WBP11, WDR37, WDR7, WIPF1, WNK3, WNT5A, WWTR1, XIRP1, XPNPEP1, YAP1, YY1, ZBTB20, ZC3H11A, ZCCHC24, ZCCHC8, ZDHHC20, ZEB2, ZFP91, ZFR, ZFYVE1, ZFYVE16, ZMYM3, ZNF326, ZNF536, ZNF638, ZYX

Column: ppat.1010033.s011.docx-0-Gene
Caption: accessed via Ensembl. A full list of primers and conditions can be found in **S8 Table**  Full list of primers and PCR conditions used to generate data presented in Figs 2 and 3.(DOCX)  Click here for additional data file
Genes (16): CD274, FABP7, IL1R1, L1CAM, MAG, MBP, MPZ, NGFR, PDGFRA, PLP1, PMP22, PRX, RPL13A, STAT3, TGFB1, TGFB2

Column: ppat.1010033.s012.xlsx-Results-Expression_vs_RPL13A; ppat.1010033.s012.xlsx-Results-Unnamed_18
Caption: < 0.01. qPCR data used to generate Fig 2 and can be found in **S9 Table**  Quantitative PCR data used to generate Fig 2.(XLSX)  Click here for additional data file
Genes (10): FABP7, L1CAM, MAG, MBP, MPZ, NGFR, PDGFRA, PLP1, PMP22, PRX
